Paper: PMC5780426 (part 1 of 3)
Gene lists read by software from the paper's tables and supplementary files (Rummagene). Names were converted to human gene symbols, whatever the organism studied; row order is not kept.

Column: 41598_2018_19581_MOESM3_ESM.xlsx-Sheet1-Let-7a-5p
Caption: Supplementary File_Excel table 2
Genes (173): GPR26 MASP1 ADAMTS8 DMD SLC25A40 POLR3D GNPTAB NME6 CDC34 BCAP29 GAS7 IGF1R OPA3 PBX3 UTRN GATM TUSC2 NAP1L1 ESR2 ABCB9 HTR4 PLEKHH1 AKAP6 SMC1A GAN TMPRSS2 SMARCAD1 CYP4F2 DDX19B PPP1R15B INTS2 LIMD2 MLXIP ZNF341 ADRB2 FNDC3A TGFBR1 STARD9 SOWAHA LRIG2 SEMA4C RSPO2 MED28 PDPR DORIP1 VPS33A MAP3K1 ACVR1C PARD6B TMEM143 EDN1 KLHDC8B RANBP2 UHRF2 HTR1E CHD4 CLCN5 COL3A1 FOXP2 COL24A1 PIGA IL13 HOXC11 FIGN RTKN GNG5 HOXD1 XKR8 RAMAC SLC5A9 CPEB2 DHX57 SOCS1 ZCCHC9 SCN4B SYNC GALC PRPF38B INTS6L DAPK1 LIN28B ZNF275 MEIS3 MARS2 ATPAF1 IGDCC3 ESPL1 IGF2BP3 CEP135 SLC25A24 ACP1 IGF2BP2 PTAFR ZNF583 KRT5 DDI2 NKD1 CCNJ TARBP2 SNX16 ONECUT2 CD200R1 SLC25A27 LGR4 PALD1 ABCC5 GDAP2 PLEKHG6 BZW2 MDM4 AHCTF1 PTPRD HAND1 PRTG KLHL6 TRIM71 GDF6 IGF2BP1 GJC1 HIC2 ZBTB5 MAPK6 GPR137 PRDM2 AP1S1 CDC25A LPGAT1 CHRD KREMEN1 TTLL4 OLFM4 ZFYVE26 SCD RAB15 PGRMC1 USP38 NEK3 SLC35D2 CPEB1 COL1A2 SERF2 TIMM17B MGAT4A DDX19A C8orf58 NRAS FRMD4B COIL PLA2G3 STK40 SLC12A9 HMGA2 ATOSB RUFY3 E2F5 SOCS4 NID2 RNF20 RDX COL1A1 BACH1 TRMT13 LRIG3 YOD1 CEMIP2 TSPYL5 THRSP GCNT4 HIF1AN KCTD21 ATP2A2 MAP4K3 ZNF644

Column: 41598_2018_19581_MOESM3_ESM.xlsx-Sheet1-Let-7b-5p
Caption: Supplementary File_Excel table 2
Genes (165): PLEKHG6 GDAP2 LRIG3 NRAS GCNT4 HAND1 UHRF2 RTKN YOD1 OLFM4 MEIS3 LIN28B HMGA1 TSPYL5 MDM4 SOCS4 IGDCC3 KRT5 HOXD1 KCTD17 GJC1 ELF4 GALC RDX ADAMTS8 SLC25A24 ZBTB5 NEK3 FRMD4B SLC25A27 RSPO2 ZFYVE26 MASP1 TARBP2 ABCC5 GAN CPEB1 PPP1R15B PLEKHH1 CYP46A1 E2F5 TTLL4 TIMM17B PIGA DHX57 PBX3 CLCN5 USP6 GATM MAPK6 STARD9 POLR3D FIGN LGR4 GPR26 ONECUT2 THRSP SERF2 EDN1 RUFY3 SEMA4C MAP4K3 HMGA2 UTRN RAB15 DDX19A KLHDC8B SLC12A9 IGF2BP3 CTPS2 ZNF583 KCTD21 SMC1A NAP1L1 DAPK1 XKR8 NKD1 USP38 SLC5A9 SLC35D2 SLC25A40 CPEB2 HIC2 TMPRSS2 PARD6B CHRD CEMIP2 KREMEN1 FOXP2 AHCTF1 TGFBR1 HIF1AN CDC34 NDST2 IL13 PRDM2 INTS2 COL24A1 NME6 IGF2BP2 SMARCAD1 LSM11 ZNF341 ZCCHC9 INTS6L AP1S1 SNX16 USP32 IGF1R ESPL1 DORIP1 RNF20 COL3A1 PRPF38B ATPAF1 SOCS1 ADRB2 PTAFR DDX19B GDF6 CEP135 COIL IGF2BP1 KLHL6 ATOSB GAS7 PTPRD C8orf58 COL1A2 AKAP6 CRTAM LRIG2 LPGAT1 PDPR ATP2A2 SYNC MLXIP SCD FRAS1 MARS2 PRTG ACVR1C GPR137 CD200R1 DDI2 ABCB9 DMD SCN4B FNDC3A STK40 CDC25A COL1A1 MAP3K1 CHD4 VPS33A MGAT4A OPA3 RANBP2 TMEM143 PGRMC1 RAMAC GNG5 TRIM71 LIMD2 CCNJ

Column: 41598_2018_19581_MOESM3_ESM.xlsx-Sheet1-Let-7i-5p
Caption: Supplementary File_Excel table 2
Genes (167): RSPO2 RDX OLFM4 HIC2 MAP3K1 RAB15 PRDM2 ZNF341 CCNJ STARD9 DPF2 MYO1F CHUK GPR26 PTAFR ADRB2 GJC1 KRT5 DIP2A SLC25A27 DAPK1 CRTAM USP38 GATM MEIS3 MAP4K3 GALNT1 CTPS2 FOXP2 CHD4 MASP1 DHX57 PBX3 SLC25A24 TMPRSS2 GAS7 NKAPD1 IL13 INTS6L CEMIP2 SLC20A1 MGAT4A IGF1R IGDCC3 ATOSB TARBP2 ADAMTS8 RNF20 LIN28B OPA3 SNX16 SLC35D2 SLC5A9 GALC GCNT4 PARS2 PARD6B ACVR1C CPEB1 SCD BIN3 MARS2 AHCTF1 LIMD2 COL24A1 BZW2 PLXND1 TGFBR1 HMGA2 SERF2 DDI2 HMGA1 TMEM143 LPGAT1 KREMEN1 MDM4 SMC1A GPR137 STK40 DDX19B ESPL1 CDC25A ATP2A2 IGF2BP2 FNDC3A PLEKHH1 SCN4B GAN POLR3D ZNF583 PPP1R15B ZBTB5 IQCB1 AKAP6 LMX1A MAPK6 TTLL4 UTRN ZCCHC9 NEK3 PIGA VPS33A EIF4G2 TIMM17B ABCB9 COL3A1 COL14A1 CEP135 CYP4F2 GNG5 UHRF2 NKD1 NRAS IGF2BP1 TRIM71 SOCS1 DORIP1 DDX19A HIF1AN NAP1L1 CDC34 SYNC THRSP PTPRD FIGN EDN1 LGR4 PLEKHG6 COL1A2 COIL RUFY3 SOCS4 HTR1E XKR8 ONECUT2 LRIG3 FRMD4B MED8 PRPF38B CHRD COL1A1 SLC12A9 RIOK3 PGRMC1 KCTD21 SMARCAD1 YOD1 INTS2 RANBP2 TRMT13 GDF6 CLP1 CLCN5 ZFYVE26 MLXIP ABCC5 DMD CD200R1 LRIG2 E2F5 ATPAF1 PRTG PDPR IGF2BP3 KLHL6 LSM11 CPEB2

Column: 41598_2018_19581_MOESM3_ESM.xlsx-Sheet1-hsa-mir-100-5p
Caption: Supplementary File_Excel table 2
Genes (33): CAND2 IMPDH1 AGO2 PCSK9 ATP11C EPDR1 FZD8 FGFR3 INSM1 RRN3 CLDN11 ADGRE2 SMARCA5 RCBTB1 HOXA1 ZNF19 PPP4R3B RAVER2 TRIB2 RAP1B VNN1 ZZEF1 LAMA5 CDC25A THAP2 HS3ST2 MTMR3 CTDSPL SLC14A1 BAZ2A ZFYVE19 KBTBD8 DENND2B

Column: 41598_2018_19581_MOESM3_ESM.xlsx-Sheet1-hsa-mir-1246
Caption: Supplementary File_Excel table 2
Genes (60): WASHC5 PCDHAC1 PRKCQ ACVR2A METAP2 CDH2 ARL4C THRB NIPBL SCN3A NRK AFF3 MIER3 REPS2 DMRT2 GOLGA1 LHFPL3 SLC38A2 PSD3 NDFIP1 DYRK1A GARRE1 PLCXD3 ANTXR2 MSN UNC5B OLFML2B QTRT2 NRXN1 ZIC3 KCNS3 AMMECR1 BRWD1 RTKN2 YAF2 HECTD2 ZNF697 ATRX FNDC3A FAM53C PALM2AKAP2 RNF182 SEMA6A ZBTB21 CAMK2G FSTL5 MBNL3 SOX2 KCNAB1 CALB1 DLG1 SCN1A FRMD6 BCL2L2 TMEM33 ADAMTS6 USP37 TAOK1 DYNC1I1 DENND10

Column: 41598_2018_19581_MOESM3_ESM.xlsx-Sheet1-hsa-mir-125b-5p
Caption: Supplementary File_Excel table 2
Genes (435): KCNMA1 HOXB3 ETV6 GPC4 RHOQ LRRC8A EMID1 BLTP2 SYVN1 SLC17A7 IKZF3 MMP28 OSBPL9 HAX1 SOCS4 TRIM14 SYT2 CDH12 TMPRSS4 TP53INP1 NEFM TRMT5 ABL2 PSMD13 ANKRD13B VEGFB RHOT2 DOK1 ZNF75D IRF4 RBM7 SLC6A17 KLK5 RAPGEF5 DYNLT3 PPT1 NDUFA2 RUSC2 PELI2 GALNS SORT1 LOXL1 ARFGEF3 PRELID2 RPL28 NECAB3 AZI2 RBM20 P2RY8 IL13 COL4A3 GDPD4 PLXNA1 SLC35A4 RTP1 SCARB1 THY1 RFXANK GBGT1 SUV39H1 SSTR3 SERTAD3 KCNA7 SMG5 TYSND1 TMLHE PCTP TGOLN2 PHC2 IER3IP1 IKBKG SIT1 DUS1L CXCL13 THOC6 TBX4 RYBP UBTD1 FOXD2 RABEP2 BCL2L14 FGFR2 EBF4 GALNT7 PIK3R5 NLRP1 ELOVL6 EIF4EBP1 FURIN PRRC1 MEGF9 ASB2 CYB5D1 MMP11 SH3BP4 SYTL1 RARRES1 KCNJ12 TMEM168 DUOX1 SLC35C1 STARD13 HPS6 ENPP1 MTMR3 SOX11 PES1 FUT4 CDKN2A SCARB2 LILRA2 SEMA4C SORD SLC1A5 NAIF1 SEMA4F ASPH KCNA1 HSH2D OLFML2A TRPS1 FMO2 SLC26A6 GMIP ANKMY1 VPS37C BRMS1 DPP9 UBN1 ITGA9 PGGHG LIFR ZSCAN29 SETD6 MYT1 ZC3H7B ICAM2 HMGCR TMEM86A NPL LBH SFRP5 KCTD15 SLITRK6 VPS4B EVA1A BCAN STC1 TNFAIP3 SP5 SNX24 USP12 DICER1 EDEM1 NEU1 MIDEAS PSMC4 UBE2R2 LILRA6 KCNH4 TBC1D1 CDC42SE1 TNFSF4 FBXO45 CTDSP2 RIN3 BAK1 ZSWIM4 AREL1 ENTPD4 GOPC ELOVL1 ASPHD1 HCN3 MAP3K10 AKAP13 GORASP1 CNNM1 PRAMEF18 SPEG SCN2B PPP2R5C NCOR2 PORCN PAFAH1B1 NECTIN2 PSMD9 WARS1 CHRM5 MTF1 BMF NICN1 ANKZF1 BCKDK OAZ2 NBEAL2 GPR107 MRPL30 ASB13 USF1 SHISAL1 CCDC134 ATP1B4 UBE2G1 LRFN2 GTPBP2 ZC3H12B MAP2K7 DDX42 MED20 E2F2 TRPM6 PTPN18 ANKRD50 VTCN1 LACTB COPZ1 TOR2A KLHL6 SLC4A4 TRIM71 ZSWIM6 NLRP2 TNFSF14 IKZF4 RET THEMIS2 SYN2 DTNB LUZP1 TRIM65 SH3TC2 TTC7A ZFYVE1 SLC7A1 KLC2 ATP5MC2 STMN3 ABHD3 ANPEP TRIM7 IL16 ANKRD42 MXD4 MSI1 LRRC46 SLC46A3 BIN2 XKRX ATP10D MFHAS1 PLCG1 CCR5 PPP1CA TOMM40 ABCC5 PCSK7 ZNF76 PPAT GFOD2 ZSCAN22 MAN1B1 KPNA6 ALDH1A3 ADAM11 CRTC1 ZNF343 ZNF589 PIP5KL1 SULT4A1 C6orf47 LIF GALNT14 RREB1 ZBTB33 MEGF8 IL31 ZSWIM5 GCNT1 CARS2 FIBP PODXL JADE2 DPH2 AGPAT4 ABTB1 ENTPD1 TMPRSS13 PLEKHA4 HSPB2 RNASEH2C SLC22A13 GGA2 SPTB RABL6 NIPAL4 LFNG TRAPPC6B TDG RUFY3 MS4A3 ALPK3 BAP1 NOD1 SPACA9 CD248 ITGA7 ADAM9 SEMA4D CPSF6 DQX1 MASP1 POU2F1 EAF1 ETS1 PRSS35 ROBO4 MAPK14 VAX1 RBCK1 KCNH8 PSMD7 PRDM1 SLC4A10 ARMC7 FLOT2 HIF1AN MRPL43 NIN KCNIP3 B4GALT1 CGN SNRPB GARIN2 PHOX2B AGGF1 SGPL1 ERBB4 BMPR1B TET2 MRAP FAM89B PPP4R3A TMEM26 SIRAL2 IFNG MAMDC2 ACSBG2 EPO P2RX4 DENND6A NHERF4 KMT5C TMEM101 RAPGEFL1 MTUS1 TLK2 ENPEP SLC25A15 ZNF704 EIF2B5 SMG1 ZNF546 ZNF792 TIGD6 ZNF543 SMARCD2 HDDC3 SLC6A13 ACACB PROSER2 LRP4 GPR39 TMEM177 SH3BP5L LIN28B AQP6 GRB10 IST1 SLC39A9 TMEM135 MAPKAPK2 SLC68A1 KLHL31 ADCY1 CDR2L RPS6KA1 RS1 LRRC37A3 BRPF1 CCNJ C11orf21 COX7A2L RASGRF2 ARID3B MLF2 ARSD ESRRA NHSL3 CRB2 CBX7 ZNF460 EPHA2 SLC28A1 AGO2 GTF3C3 FBXL12 CSNK2A1 RIT1 MED15 KCNS3 ARHGEF1 BCL2 KLF13 KLRC2 NXF1 SCN4A SFXN2 MSRB3 HOXD9 ACTMAP RAB3D IGSF11 MCL1 BRD4 STAT3 SLC39A8 SNX27 FBXW4 FNDC3B CD5L HRH3 SIX5 MAP3K11 NUP210

Column: 41598_2018_19581_MOESM3_ESM.xlsx-Sheet1-hsa-mir-130a-3p
Caption: Supplementary File_Excel table 2
Genes (741): HLA-DOA MAT2B GABARAPL1 RAP2C MIGA1 PDLIM2 SMARCD2 NOL4 TAF4B FAM53A USP47 PSD JADE1 LRP4 PAK6 RAB14 CBY1 UXS1 LRP6 NPAT DENND4C SBF2 PEX5L IER3IP1 RNF38 RASD1 MLLT10 FAM234A IGSF3 DYNLL2 STAT3 DLG2 SNX2 DICER1 SOX4 EPHA4 LRRC41 PSAP WASL HHEX SNAP25 CHRM2 TSC1 RBM17 PRR15 EMC3 ADAMTS18 CANX CPPED1 TNPO1 CERCAM PLAA FLOT2 DLL1 CDS1 PTGES3 SYT16 UBXN2B TOM1L2 ZEB2 B4GALT5 ARF4 CLUL1 QKI POP7 IER5L FANCA SAP18 MXD1 UBE3B ROBO1 NEIL1 CELSR1 DEPDC1 MAP3K9 SATB2 ARHGAP12 CCT6A CRISPLD1 TOGARAM1 TIMM23 BAG5 CHD9 SLC35F3 RPS6KA3 PCYOX1 POU3F2 ASIC1 LYSMD3 MAF WDR33 NRP1 NOCT INO80 ABCA1 SLC39A12 ODF4 ARHGAP24 PCDHB4 UHRF2 ABHD3 VAV2 EOGT GATAD2B MAP1B FRY IKZF4 FNBP1 RMND5A IL15 TMEM50B MIB1 PMEPA1 BCO1 LONRF1 ZNF614 SERBP1 BMPR2 DYRK2 SNIP1 NUP133 SULF1 STIM2 UBE2D1 F3 SLC8A1 NBEA NDEL1 ITPK1 E2F7 DYNC1LI2 RTN1 ADCY1 PIK3IP1 NR3C2 STX12 ZBTB4 KLHL3 MRPL28 SOS2 WEE1 ARHGEF5 MYO1D CXCL6 ADAM23 PELI1 G3BP2 USP6 ATP6V0A2 VPS37A SYT6 CNOT7 NIN VGLL4 REEP1 WNT10A SLC6A6 TGFBR2 UBAP2L PPP1R15B RFT1 CNTNAP3B LCLAT1 UBE2D2 CD2AP CPEB3 NPFFR2 HS2ST1 DOCK3 PRKAA2 ERBIN STK4 DNM3 RPA2 ZCCHC14 EPHB4 WDFY4 PNPLA6 PHF3 SLC43A2 PPARG LRIG1 HTR2C IMPDH1 LPGAT1 FIBIN TPP1 TGOLN2 ZNF3 DCBLD2 MTMR12 ATG2B CUL5 ACSL4 CSNK1G1 BACH2 TMBIM1 CYB5R4 PRKAA1 GAPVD1 LYSMD2 APPL1 SFMBT1 ATP6V0E1 AKAP1 BTBD10 ATP11A BTBD7 RNF216 MMP10 TNRC6C AHI1 AP1G1 SPTY2D1 PTPRD GMFB MPPED2 TNFRSF6B LMTK2 TSPOAP1 CENPO LDLRAD4 OTUD4 SKP1 PFN2 PIKFYVE CALM2 USP33 CLCN5 PPP2R1B CEP170 SUV39H1 SLC66A3 ENPP6 DIAPH3 ZNF609 PPARGC1A GNPTAB EBF3 MAP4 SLC24A3 DPYSL2 BTF3L4 TSHZ1 MDM4 SESTD1 CLTC GPR158 KLHL20 NMUR2 NMNAT1 SECISBP2L PDGFD EGR3 RBM25 CNOT6 PFKFB3 EPB41L1 FAM43A SGCB LBR BTBD3 RELN ADAM12 KRT23 BDH1 TNRC6A FOXP1 SMOC1 MBD4 DSG1 VCPIP1 DDX23 TMEM63B CLIP1 TSPYL2 WNK1 SNX5 MYT1L KMT2C EFNB2 CIT LHCGR CTSK PTEN ABRAXAS2 MYBL1 YTHDF2 RO60 UCP3 STX6 RASGEF1A PPP1R9A R3HDM1 BIRC6 FASTK SLC25A12 BTAF1 PGM2L1 STC1 NRP2 CBFB PXDN FXR1 INSIG1 LDLR RAB30 TRIM59 SLAIN1 MDFIC SCN9A BLCAP SNPH UBQLN1 FYCO1 PTPRG IRF1 VPS13D NFIB NAP1L3 BHLHE41 TFDP2 CUL3 MLLT6 PTP4A1 SLC2A2 AMPD3 ASXL2 SZRD1 TBC1D12 DENND1A DNM2 LIX1 ELK3 USP32 MYH11 KIF5C FOXF2 TENT5B ST8SIA3 SDC4 NPTN GAP43 PDE4B LRRTM2 ATXN1 TEK CHCHD3 G0S2 COG5 TBXAS1 WNT2B CDADC1 RPS6KB1 TACC1 HPRT1 ZNF250 ULK2 ANKRD12 HAS3 ARID5B ZDHHC23 NIPA1 ADAMTS19 MGAT4A ESR1 CHIC1 OTX2 NSD3 PDSS2 PDIK1L TEX261 DENND10 SRPX SIK1 HOXD1 TMEM9B MTMR4 GADD45B EPS15 LDAF1 PDE1C ARAP2 KIT UBR7 HOMER1 SHANK2 PHF20 NRK HIVEP2 SH3D19 TGFA MPHOSPH9 ATP6V1B2 C2CD5 SCML2 WDR47 TBX19 WTAP HOXB3 TGM1 TNFRSF1B GOLT1B WDFY3 GJA1 MET ATP12A PTGER2 KRT76 MTMR10 PIP4P1 ITSN1 NLRX1 ARHGEF12 TSC22D1 RRAGD SLC16A10 LIPA MAFB GDA SMAD5 SMOC2 MTMR1 ZFYVE9 LRP12 MREG MPP7 MAP3K12 SPOCK1 CSF1 CCDC85A ANKRD28 NME7 CYLD TRIM23 NPEPL1 TTYH3 DCP2 RACGAP1 SLC44A1 ARID4B RPS6KA5 CAPRIN2 HECW2 SASH1 WNK3 FAT3 LAMC1 ZIC5 PHF12 MAP3K20 MAP3K14 PTH RFX7 CNOT4 CAST FRMD6 ACBD5 MRGPRX3 MAFF CHD5 VSIG10 ARHGAP1 EDN1 UBE2W AFF1 PRICKLE2 SOX5 HEG1 EPC2 STARD13 ZPLD1 RFX5 CPEB1 FZD6 BCL2L11 ACSL1 EGLN3 PXYLP1 MAPRE3 MYT1 PTPRM THOP1 PAFAH1B1 CNR1 DCUN1D4 FZD4 MAP7 TRPS1 RASA1 THSD7A HLF ARRDC3 SPATA2 CRY1 NHLH2 CDKL2 TANC1 CDK19 PAN3 CEP55 NUS1 LNPEP TRIM37 BRWD1 GTPBP10 IGF1 AP1G2 FBXO28 PHACTR2 STEAP4 SOX21 RAB40B BAHD1 OCRL RAB9B MIER1 MEOX2 LCORL RAPGEF4 ARL6IP1 GPATCH8 CLCN6 SEC23B SPHK2 ABCB7 HSD17B11 MMGT1 PCDH15 PRSS16 FKBP5 MYB EXOC5 ITGB8 CASD1 USP28 API5 HBP1 FBXO48 HOXC8 CCNY ADGRB3 STK33 MEMO1 JMY NRSN1 BMP6 PCYT1B PLCB1 MAP2 EIF5A2 PRKD3 NRBF2 ST18 PLCL2 MID1IP1 SAMTOR NPTX1 SCML4 FRZB PDK1 ROBO2 CAMK2D PRR13 RALGPS1 RPRD1A ZNF449 KLF3 S1PR1 MECP2 GRM7 CRACD EDA TENT2 GUCY1A1 FBXW11 SCN3A SMAD4 UBE4B SNX27 MTMR9 WRNIP1 ATP2B1 ZFPM2 UBA3 KBTBD8 BPTF RELCH INHBB EREG ZFYVE26 NCOA1 MBL2 DGKE RAB5A RIMBP2 SERTAD2 PRUNE2 FSTL5 ANGEL2 SNAPIN ITPR1 MMP13 SPART SGTB MTMR6 TRIM3 USP48 HSPA8 PDZD11 KCNJ10 PDGFRA ACVR2A SLC25A32 RAG1 SERINC3 MIER3 EIF4E3 AGO4 PITPNM2 KMT2A TANC2 ZNF217 NCAPD2 SPIRE1 MACIR DDX6 MS4A7 LRP2 ING1 EMX2 FOSL1 CAMTA1 FBXL5 MAML1 RBBP8 CREB1 CFL2 HABP4 RB1CC1 TNRC6B JAKMIP1 SOCS5 GRB10 LCOR DMRT3 PHF14 TNS1 SLC39A10 ALDH3A2 TCF4 FAM107B COX8C DNAJC16 GAREM1 ERBB3 CSK SLC12A5 AGFG1 JARID2 TEX2 PIP4P2 APCDD1 SPOPL SLC38A2 MASTL GADD45A LRP8 COX7A2L TRIM2 CCDC126 PARVA CDKN1A SHLD2 PIGA DEDD MS4A10 CPEB4 ARFGEF3 EPB41L5 LRRTM3 MDGA2 ATG101 HOXA3 DIP2A LRRC45 ABCC5 ACVR1 FMR1 ATG4D ATP6V1C1 ATG16L1 OTUD3 WNT1 CSMD1 CCDC88A ZBTB18 CCDC6 TBL1XR1 HOXA5 CNIH1 ARFIP1 KLHL28 MED12L SLMAP BTG1 PTPN4 RUNX3 RXFP2 RALBP1 WDR20 OSBPL1A SYBU ENPP5 CHST1 ADCY2 CAV2 TERF2 COL19A1 CD69 HECA TBC1D8 A4GNT PWWP3B AAK1 CEBPE PIK3C2A MAP2K1 SNRPE NPNT RAB34 UNC13A AGO1 ANKRD50 UBFD1 LRRK2 ARHGAP21 ROGDI CDK2AP2 MBNL1 GTF2H1

Column: 41598_2018_19581_MOESM3_ESM.xlsx-Sheet1-hsa-mir-144-3p
Caption: Supplementary File_Excel table 2
Genes (777): PRKRA PCDH20 NDUFB5 SEC24A AKAP1 RNF38 IFFO2 ABCA1 VPS35 NIP7 BICRAL SLC30A7 RBM15B CPEB2 AFAP1 ARID5B TSLIG3A EIF5 BRPF3 BMPR1A PUS7L SAP30L ACBD3 AKT3 ZBTB21 BCL6 DYRK2 FBN1 DLG5 CDV3 HAT1 KHDRBS3 SLC25A36 ARPC4 ZBTB34 ST3GAL6 LARP4B NPTX1 ZNG1A HEATR5A GNA12 MBNL3 TOP2A SRGAP3 TJP2 PHTF2 CAV2 ARL4C PNMA2 MYO1E GABRA1 SMAD9 TMEM67 ADAMTS3 OXR1 ZNF248 RAD23B ATP8B1 FUCA2 ZSCAN31 ITSN2 ZBTB18 HEATR5B RBAK MED13 MED12L KATNBL1 FUBP3 USP47 RGMA CEP63 ZNF800 GART ZMYM1 MCF2L KIF14 DVL1 DYNC2LI1 RHBDL2 ZNF704 ALDH1A3 MMP16 FBXO32 LSM14A DENND1B NOL4 SINHCAF TRIO RNF125 NR2F2 HOXA7 WASHC4 PEX11A DENND4C DCBLD2 CEP170 PGGT1B PCDH19 JAZF1 GRHL3 CDC14B GOLGA7 RC3H1 TBX1 CADPS ZC3H12B ZNF431 ATXN1 POMP TJP1 USP25 ADAMTS5 PDE8A SELENOT ZIC4 SCN2A FPGT EIF5B UTS2B GBE1 ABI1 KIF3A HNRNPU FAM8A1 NKX3-1 GOLGA8B PRICKLE1 RAB3IP RBM25 KCNJ6 HLTF CYP24A1 LGR4 BTG2 BAZ2B CCNE1 ADAMTSL3 TMTC3 SH2D1A AHCY TRDMT1 BBC3 LRAT NEXMIF TBC1D9B RAPGEF4 IL15 TSPAN12 TET2 CHRM5 STON1 ANKRD50 PTP4A1 LDLRAD4 P4HA1 CAPZA1 STIL TRIB1 HMGN2 CNTN3 ANKRD10 GRSF1 ALDH3A2 STAM NRP2 SMPD3 JAK2 UBE2V1 GATA3 ALDOB KIAA1217 TP53BP2 BACH2 IMPA1 SH3GLB1 PTPN9 GPR183 RIN2 RHOBTB1 MACF1 PTGFRN ADAMTS18 KCNC4 ONECUT2 RGS14 DOCK4 ROCK2 CNR1 SMAD1 CLSTN1 RFX4 RAB11FIP1 ZFX RASD1 JPH1 FAT3 TENT4B ST18 ACBD5 NAP1L3 KCNA4 SCN1A FGF7 CR1 CEP55 BTBD3 ATP6V1C1 PKNOX1 GPD2 ANO1 PTPRJ UBE2D3 GLCCI1 PAX3 USP9X SLC30A9 FNDC3A SYT11 USP42 PLGLB1 GABBR2 MYEF2 PUM1 BRD10 CDH11 ITPR1 PNRC1 RNASEL DICER1 KDM7A PAQR3 IRS1 MARCKS PGRMC2 ZNF654 MAP1B RBM7 PDE4A CEP135 PRUNE1 BCAS1 SENP7 ASH1L CCDC152 SNAP91 XYLT1 DMD NOC3L MAP3K4 BET1 PRRX1 SGK3 SUCLA2 DAZAP2 USP31 HHEX PPP1CB PJA2 PPAT PLGLB2 BECN1 BNC2 RET SUCLG2 ABI2 CALB1 GNG12 CGGBP1 MGAT4A ANGPTL3 CACNB2 NAV3 ITGAV KCND2 SFXN4 GLDC SORCS3 COPS2 RARB MAP7D1 YTHDF2 TUBGCP5 RGS17 C11orf58 WNK3 ELL2 SORCS1 EPS8 RNF111 NEDD4 MSX1 SRPK1 LHX2 FN1 RUNX1 MAGEF1 EIF4G2 NECAB1 FMN2 DNAJC12 GNB4 STAT1 TNPO1 RFX7 ZNF485 PDE4D RHPN2 EPHA7 SLITRK4 EFEMP1 DNAJC6 FOSB ZNF217 IDH2 WEE1 UBE2D1 SOX1 PLEKHG1 FBN2 CALCRL MYO5A ZDHHC21 NHLH2 PMPCB CSRP2 NIBAN1 MPDZ SETD5 PPARA RNF128 RBM12 WTAP AXIN2 GPRASP3 ZNF181 HEATR4 ZC3H6 POU3F1 STAG1 CBX1 SFRP1 EFCAB5 ZNF507 GNA13 RIOK2 TFAP4 TMF1 RNF13 EBF1 PLS1 NUDCD1 PRPF39 ATXN3L CHM NFE2L2 RASGRF1 KIDINS220 GRM5 PPP1R16B GSPT1 OCLN NR3C1 CHN2 CUL5 ZHX1 RUFY2 LPP SPOPL MNT SYTL2 CMYA5 CCNK CYP27C1 RXFP1 DOK6 GNAI3 ABCA12 PAPPA ZNF302 GTF2H2 CRBN TAF9B SLC16A14 SYAP1 RAP2B BCL11A CLIC2 TEK ATP2B1 TMED5 WARS1 SLC7A11 ADAMTS17 UCK2 TNS3 PKIA HMGCLL1 LRRN1 NLN SMARCA5 SPTBN1 SON TNKS2 ATRX TENT5A NUP42 SLC20A2 SGPP1 REL MEIS2 PRR11 KPNA1 MEGF9 ATP2B2 FAT4 MPHOSPH6 MAP3K2 STARD8 YWHAG ARRDC3 ARHGAP5 ZNF570 SLC45A3 GJA3 FRS2 SNCA CDH2 SNRNP48 SV2A MBNL2 DCTN2 IPO4 SNX16 BBX DTNA TIGAR BRWD1 CD46 SLC44A5 CAP2 ARFGEF1 LUZP2 GJB3 PARVA CCDC85A SLC12A2 MTPN DSE STYK1 ARHGAP26 DYNC1LI2 PALS1 TMEM68 MOB4 FAM76B SNAPC3 TGIF1 STRN3 MITF MEF2A KIAA0232 VANGL1 CLDN8 HS6ST2 CNOT1 EXOC1 AHDC1 SLC4A10 ROBO2 SLMAP ATXN3 FMR1 ZNF239 ASCC1 CBX4 BCLAF3 MED4 THBS1 STRN GULP1 CD164 SALL1 GMEB2 NCF2 IL7 GCNT1 SPAG7 ZNF260 ESRRG PRDM16 APPBP2 SOBP PRKD3 CPS1 ZBED4 OLA1 WDFY3 EIF2B2 KLF9 TSPAN3 FBXW11 SIN3A GNPTAB WDR3 CYTH3 TRIM43 IGFBP1 ZC3H12A ZDHHC17 KITLG NIN APP KCMF1 CILK1 MEIS1 H2AZ2 PALM2AKAP2 KMT2E CCNT2 ZMYM2 CAMTA2 NCOA7 NPHP1 THUMPD3 SP4 PAFAH1B1 PWP2 CACHD1 YTHDF3 HNRNPF RBM24 ACSL4 CRTC3 GPR158 SLC66A3 PLA2G7 FBXL3 PCDH7 TCFL5 ZZZ3 ROCK1 MBNL1 TP53INP2 TMEM106B TFRC FAM241A PPARGC1A SPIRE1 MLPH CELF2 ZCCHC2 ALCAM ANKRD27 PSPH SMAD5 BHLHE41 MAP3K8 AGMAT GRIN3A CPEB3 HYCC2 CBLL1 PTEN EMG1 CBLN4 GALNT3 PANK3 QSER1 JMY LCOR KBTBD8 PDE3B TRPM1 CXCL12 ABT1 RAPGEF2 CASK RGL1 VKORC1L1 BACH1 PLAT SNTB2 KL CCNE2 MSI1 NT5DC1 SLC26A2 EFCAB14 CSRNP2 MAP2K1 PURA RAB4A CDK19 ZNF777 FZD4 RGMB PRKACB DTWD1 PPP4R1 ARHGEF10 PAK5 SLC23A2 QKI DMXL2 HOXA10 SOCS6 AFF4 ELAVL2 CEP68 ACYP2 ARID2 B4GALT6 MAGI2 E2F8 NPAT FGD6 SACK1D KTI12 CCDC186 SCOC ZC3HAV1L GTF2H2C_2 PTPRG SEMA6D LEFTY1 CCNG2 TRA2A TRMT5 USP6 ARHGAP18 IREB2 NF1 RAP1A MAOB UBE2D2 BRPF1 CCDC90B UBE2G1 BTAF1 CBLL2 IRF2BP2 THAP1 KCTD4 ENPP2 MYBL1 MINAR1 SLC12A6 NEK4 AGA MFSD6 MARK1 SLC35A3 MRTFB ORMDL2 ZNF367 WIF1 NDFIP1 PEX1 AP1S3 CXCL11 COL5A2 GOLM2 GDF10 CNOT6 SPHKAP HDHD2 SLC6A17 PAG1 KIAA1549L ASB5 TTN ANTXR2 CAMKK2 SMC2 SURF4 ANKRD28 C5orf24 TRIM2 VGLL4 ALS2 DST PSMA3 UGDH FSHR DIXDC1 ZNF275 MAP3K13 LIFR VPS4B NRP1 PPP3R1 COL11A1 ATP5MC2 TBL1XR1 CNN3 COLEC12 ZNF197 KHDRBS2 ST6GALNAC3 SS18 ZNG1B NFXL1 PANK1 NETO2 EIF5A2 ZNF557 FHIP2A AKAP11 KLHL7 EPB41L2 ARID4B ETF1 BEND3 RSRC1 ZBTB38 CCT2 MAPK6 CMTM6 PDCD4 GABPA ERBB4 DCHS2 ZNG1F SSX2IP MMGT1 LBR HSF2 FZD6 HMGCR EMP1 SUV39H2 EDA USP54 MAFK TMTC4 GFPT2 TOMM70 ARID1A NSMCE3 ANP32E ID4 APOBEC4 PPP1CC PAX9 CAND1 MTMR9 ZKSCAN1 MXRA5 ZNF574 KPNA2 ANK2 GABPB1 CHST12 DOK4 RAVER2 CDKN2AIP B3GLCT GFRA2 TMEM163 TMEM196 KCNMB2 GTF2H2C DYRK1A MED14 RAB28 ZNF148 SMARCA1 DCUN1D4 ETS1 ZFHX4 CDC42SE2 PCDH18 UBR3 COQ10A ZNF207 INSM2 KLRC4

Column: 41598_2018_19581_MOESM3_ESM.xlsx-Sheet1-hsa-mir-145-5p
Caption: Supplementary File_Excel table 2
Genes (658): TRIM7 ARF6 FNDC3B QKI VAPA RAD18 RBM47 P2RY2 CASZ1 GJB7 GALR1 ERF SLC8A3 NEDD9 ABHD17B ACAD8 FZD7 CACNB2 SRP9 PATJ SPTY2D1 LAMP2 ST6GALNAC3 DDX54 NINJ1 NDFIP2 GLIS3 NUDT4 EIF4EBP2 CLK4 UHMK1 CCDC62 APCS ACSL4 RASGEF1C UBR7 SLC39A8 ELOVL4 ACTR2 ATP2B1 NLGN1 RGL1 ALKBH1 GINS3 EFNB3 EMILIN2 CNOT4 CPLX4 LENG8 CLEC4G CAPZB HLTF ZC3H11A BCAT1 KCNMB4 ABCG4 EPB41L5 TSHZ2 CLINT1 DFFB RAD23B CREB5 GOPC DENND10 PIF1 MPZL1 CHCHD5 MAP4K4 COMMD5 PRDM2 SNRNP48 RINT1 UVRAG UXS1 ANKRD6 MED13 ATP1B4 ARHGAP6 WDR20 DUSP6 LILRB2 SPSB4 ABLIM2 ABHD17C SLC25A20 MYO1D ARHGAP24 MTR SLITRK6 YTHDF2 ANGPT2 DENND5B HTR2C FNDC4 RC3H1 SLC1A2 ZFP36 CDH2 EML5 LRP2 PACC1 PMAIP1 HTATSF1 ALG2 FMNL2 ATF1 AP2B1 MAP4K2 SLC27A1 CALCRL YTHDC1 RAPGEF2 POGZ SSH2 TBC1D14 SMAD2 PLOD1 MCF2L FARP1 IRS2 ACSBG2 BAAT WDR48 TDRP MYO5A PPP3R2 CAMK1D TMEM116 EBF3 FBXL3 SLC16A3 FAR1 UNC119B CCDC59 ZBTB46 SMCHD1 TSPYL4 DLGAP1 OS9 FGFR2 USP31 ATXN2 MEST ITGB8 HOMER2 RPS6KB1 NTN4 APPL1 SMC6 KLF5 ACVR2A DNAJB11 SLC7A8 CACHD1 KATNBL1 HEMK2 SLN UPF3A MTX3 NLN ABCA1 RNF207 NR1D2 RAB14 ITPR2 KCNK1 RNF121 EXOC8 GADL1 GRIN2B CSTF3 PSCA CCDC39 LRRC59 MYLK4 SCAMP3 MAF ADD3 FGFR3 PGM3 ERBB4 SCN2A ARPC5 PPFIA3 MYRF ACVR1B CSMD3 FN1 NUDT21 ACBD3 APOB TENT5C AKAP12 KCNT2 FRMD4A CLIP1 CCNL1 BCL11B PHTF1 KIF21A RBPMS WNT16 INO80 NT5C1B FUCA2 EIF4B NEXMIF DOCK9 NUDT1 SRGAP1 ARID4B NR4A3 ZNF331 F11R FLT1 TJP1 RNF186 NSDHL CLN5 ADPGK MAGI2 ATXN7L1 BLCAP SNX15 PRPF18 ZNF169 SCN3B FBXL4 RTL9 GK5 SLC25A30 TMC4 PDCD4 ADAM19 JPH1 CP TMEM9B FOXE1 SGCZ SOCS7 CBFB NRCAM AARS1 PXYLP1 ATP8A1 NSUN4 SYNE3 CRISPLD2 MBTPS1 CD53 DDC SOX11 EXOC2 BZW1 RIN1 MOCS2 F11 TNFRSF10B NEGR1 TMEM178A H2AX CLASP2 SLC26A2 CLEC16A TICAM1 PRDM15 PCBP2 CCDC107 IFNGR2 GORAB B4GALNT2 PAK5 DIXDC1 EXOC5 CRKL PALS1 DENND4B HOXA1 SLC5A9 MMAA FKBP3 ZFYVE9 IMP3 PLAGL2 TBPL1 STX12 FAM81A CLCN5 SLAMF1 SNTB2 KYAT3 DTD1 ATAD2B LNPK GPD2 PPP1R9A DACH1 MED31 ZBTB6 SPTLC1 DDX46 HYAL2 NWD1 ARL11 PHRF1 RNF216 DAAM1 CHAF1B ARNT2 AP1G1 RNF187 VPS54 GABARAPL1 NUDT9 HHEX EYA3 PPP2R3A ABRACL CC2D1B TGFBR2 ANO6 STT3A ARL6IP5 PTPN22 SMAD3 SPAG17 PAK1 NEDD4L EFNA1 SEMA6A CSRNP2 ZNF41 TENT2 ADH7 MYCT1 GCLM EPHB3 THPO ZKSCAN2 PCDH20 NRP2 LHFPL2 U2AF2 SLC24A4 TNPO1 LRAT TRIM52 STC1 CD72 SSBP3 LAMTOR5 MPZL2 ZBTB10 TCF4 GANAB DPY19L4 FCGR3B PRPSAP2 NIN ACTR3 SYNJ1 RAB11FIP4 POP4 ZSWIM6 ANKFY1 GPR62 VEZF1 ZNF543 RUNX3 CORO2B VASN NUAK1 SEMA3A UBE2V1 SLC26A7 UHRF1 PDE8A ZBTB37 YES1 FBXO34 TMPRSS11B PSD3 HOXC11 C1QL4 PALM2AKAP2 SOX9 NR2F2 PMP22 PXN KIF7 FRS2 TENT4B ADAM17 TBX15 ZNF423 RASA1 BNIP3 QSER1 ERLIN1 HEPHL1 HTR1F PLCL2 MRTFB CARF TBC1D22B ACTB DDX31 ACTG1 SENP1 TGFBR1 WDFY3 ERG MYO6 CAMKK1 RIN2 BIRC2 FLI1 KLHL18 EFNA3 HEY1 TENM1 TRIM2 R3HDM2 CCDC186 FBXO28 PAQR9 ENC1 NR4A2 ZNF546 TMEM42 XPO7 CDKAL1 HMGCLL1 MYCN NUFIP2 EPB41L4A ZNF711 CFL2 UBTF CCDC25 EEA1 TRIM65 COX16 MBTD1 USP46 HMGB3 GGT7 TMEM117 LMBR1L PMM2 TRPM6 RILPL1 DYRK1A XRN1 IVNS1ABP SP8 SKAP2 HS3ST4 PRKX AP3S1 RNF170 NAIP RER1 SCN3A ALAD PTGFR MTF1 SACM1L TAFA2 LOX CDC27 ELP1 CTNNBIP1 ADRA1A PLCE1 LMBRD2 FDX1 GALNT1 GLCE TPM3 GBA1 RBPMS2 ARL5B GPHN GFRA1 ADAM28 PRELID3B CUL5 CD1D SPMIP9 CABP1 CASP2 MRGBP PPM1L PTBP3 SLITRK4 ETNK1 SIRT5 ELMO1 GABARAPL2 CPEB4 NETO1 ZBTB2 FBXO9 KCNJ12 IFT56 CAMK2D WBP4 MUC1 ZFYVE26 AKAP9 AREL1 PRKD3 ABCE1 MTMR4 PRKD2 FSCN1 ZNF605 FAM135A CMTM8 SLC25A17 VCAM1 TLN2 FNDC3A CPEB3 RGS7 IGSF5 SLC25A25 SH2B3 TMEM196 CD109 TMOD1 KCNA1 EYA4 PRCP PLA2G4A ITLN2 UGT8 CTNND1 RTKN FLNB GTPBP8 XAGE5 CREB3L2 ZBTB33 CCER1 ADI1 ADCYAP1 EPN1 TLL1 GRB10 GMFB AWAT2 REV3L TPR VAMP4 PHLDB2 TP53BP1 TBC1D15 CITED2 DLG4 PAIP2B CPEB1 BAG4 AP3M2 MMP16 BSN ACBD5 PLEKHG7 HECW2 FCGR3A BRCC3 KCNA4 SKP1 LDB1 CREG1 FRYL CCDC121 WDR17 TRAPPC10 WDR43 DTX4 TNFRSF11B SPATS2 SLC25A44 NAV3 VPS26C TRAM1 PTGR2 REEP1 FBXO40 ADAMTS5 SRGAP2 DERL2 PLXDC1 UBE4A ZNF708 CDC37L1 MLC1 BACH2 RREB1 SLC38A2 FOXD4L1 ARMCX3 CYP27B1 C11orf58 KLF14 AKR1B1 GCSH FBXO45 APPBP2 GPR137C OSBPL1A DAW1 ARMH3 HIC2 SENP2 RPS6KA6 EAPP ARHGAP5 NDUFB5 SMAD5 DOK6 BCR FSD1L ZDHHC9 SIGLEC11 GPHA2 RAPH1 CAST NET1 SLC4A5 ZFHX4 GJA3 UFM1 SBF2 GLIS1 IPPK VPS37C CRK ZNF138 GARRE1 BAZ2A FGF5 KLF17 SPOP IGF1R PDE7B LRCH2 PRKDC SLC26A9 PPP3CA DPH5 RAG1 EPS15 PHF20L1 ANKRD28 SNX27
